Source: Rummagene, which extracts columns of genes from supplementary tables. Genes are given as human symbols even where the study used another organism, and not in the table's order.

Genes (28): AHDC1, CLCN2, COL16A1, COL4A2, CREBBP, CYB5R4, DNAH12, DNAH5, DPH7, GLI4, MYH7, NCOA6, NF2, NLRC3, OXCT1, PPP1R7, REPS2, RNF208, SLMAP, SOS1, SUCO, SUN1, TLR9, TNXB, TRPA1, TYK2, ZNF280D, ZNF469
Column: 10014_2024_Article_486.nxml-Table_1-Gene

Paper: PMC11499534
